Source: Rummagene, which extracts columns of genes from supplementary tables. Genes are given as human symbols even where the study used another organism, and not in the table's order.

Genes (11): MT-ND6, MT-ATP6, MT-CYB, MT-ND4, MT-ND2, MT-ND5, MT-ND1, MT-ATP8, MT-ND4L, C2, MT-ND3
Column: DataSheet3.xlsx-Table_S2-Unnamed_2
Caption: Click here for additional data file

Paper: PMC8891575
